Source: Rummagene, which extracts columns of genes from supplementary tables. Genes are given as human symbols even where the study used another organism, and not in the table's order.

Genes (10): ALCAM, CD14, CD19, CD34, CD40, CD44, NT5E, PECAM1, PTPRC, THY1
Column: 13287_2017_Article_516.nxml--Phenotypic_markers
Caption: liquid phase removal, collagenase solution (0.25% w/v; Sigma) plus 200 μl DNAse (Sigma) at **1**  Phenotypic characterization of hMSCsCD90CD105CD73CD44CD166CD31CD40CD45CD34HLA IICD14CD19

Paper: PMC5345323
